Paper: PMC11827590
Gene lists read by software from the paper's tables and supplementary files (Rummagene). Names were converted to human gene symbols, whatever the organism studied; row order is not kept.

Column: msaf025_supplementary_data.pdf-1-GCA
Genes (6): CAT, FBN2, GAA, GGT1, ITGA2B, QPCT
